Paper: PMC12418312
Source: Rummagene, which extracts columns of genes from supplementary tables. Genes are given as human symbols even where the study used another organism, and not in the table's order.

Column: jo5c01496_si_001.pdf-0-Page
Genes (16): RPS13, RPS15, RPS16, RPS17, RPS18, RPS19, RPS20, RPS21, RPS23, RPS24, RPS25, RPS26, RPS27, RPS28, RPS29, RPS5
